Paper: PMC7450550 (part 2 of 4)
Gene lists read by software from the paper's tables and supplementary files (Rummagene). Names were converted to human gene symbols, whatever the organism studied; row order is not kept.

Column: 12920_2020_736_MOESM3_ESM.xlsx-HNSC-gene
Caption: The average ΔPCC and class label of each gene are available in Additional file **3**  Additional file 3 Average ΔPCC and class label of each gene in 7 types of cancer
Genes (2144): A2M, A2ML1, ABCA10, ABCA13, ABCA6, ABCA9, ABCC2, ABCC9, ABCG2, ABI3, ACAP1, ACBD7, ACE, ACER2, ACKR1, ACOX2, ACRBP, ACSM3, ACTA2, ACTL6A, ACVRL1, ADA2, ADAM10, ADAM12, ADAM17, ADAM23, ADAM28, ADAMDEC1, ADAMTS12, ADAMTS2, ADAMTS3, ADAMTS5, ADAMTS6, ADAMTS9, ADAMTSL1, ADGRA2, ADGRF3, ADGRF4, ADGRF5, ADGRG3, ADGRG5, ADGRL4, ADHFE1, ADNP, ADORA2A, ADORA3, ADRM1, AEBP1, AFF4, AGAP4, AGAP5, AGAP6, AGBL2, AGT, AIF1, AIFM3, AKAP11, AKAP19, AKAP3, AKAP5, AKAP9, AKNA, AKR1B10, AKR1C1, AKR1C2, AKR1C3, ALG3, ALKBH1, ALOX12B, ALOX15B, ALOX5, ALOX5AP, ALX3, AMIGO1, AMPH, ANAPC1, ANAPC11, ANGPT1, ANGPTL2, ANKAR, ANKIB1, ANKRD17, ANKRD2, ANKRD23, ANKRD34A, ANKRD44, ANKRD6, ANO2, ANTXR1, ANXA6, AOAH, AOX1, AP1G1, AP2S1, APBA1, APBB1IP, APLNR, APOBEC3D, APOL3, APOL6, APRT, ARCN1, ARFGEF2, ARFGEF3, ARHGAP11B, ARHGAP15, ARHGAP24, ARHGAP30, ARHGAP42, ARHGAP45, ARHGAP5, ARHGAP6, ARHGAP8, ARHGAP9, ARHGDIB, ARHGEF12, ARHGEF15, ARHGEF6, ARID1A, ARK2C, ARL10, ARL6IP4, ARMCX6, AS3MT, ASB14, ASB16, ASB9, ASH1L, ASPG, ASPHD1, ASPM, ASPN, ASXL2, ATAD2, ATAD2B, ATAD5, ATE1, ATF2, ATG2B, ATM, ATP10A, ATP11B, ATP1A3, ATP5F1D, ATP5F1E, ATP5MC2, ATP5MF, ATP5MG, ATP5MJ, ATP5MK, ATP5PD, ATP6V0D2, ATP8B4, ATRX, ATXN1L, ATXN7, AURKAIP1, AVIL, B2M, B4GALNT4, BACC1, BAG4, BANF1, BANK1, BARD1, BARX2, BATF, BATF2, BAZ1B, BCL7C, BDP1, BEGAIN, BEND6, BEX2, BGN, BICDL2, BIN2, BIRC2, BIRC6, BLM, BLOC1S1, BMP6, BNC2, BNIP1, BPTF, BRCA1, BRD10, BRMS1, BRPF1, BRWD3, BSN, BTAF1, BTBD19, BTBD7, BTBD8, BTF3, BTK, BTN3A1, BTN3A3, BUB1B, BUD31, C10orf95, C11orf65, C19orf38, C19orf53, C1QA, C1QB, C1QC, C1orf116, C1orf162, C1orf210, C1orf35, C2, C2CD3, C3AR1, C3orf70, C4orf36, C5, C5AR1, C5orf22, C5orf34, C6orf141, C9orf43, CACNA1A, CACNA1C, CACNA2D2, CACNA2D3, CACNA2D4, CACNB2, CADM3, CALB2, CALD1, CALML5, CAMK1, CAPNS2, CAPS2, CARNMT1, CASP1, CASP4, CASP8AP2, CASS4, CASTOR2, CAV1, CAV2, CAVIN4, CBARP, CBL, CBLC, CBLN3, CCDC121, CCDC124, CCDC152, CCDC186, CCDC40, CCDC73, CCDC74B, CCDC87, CCL13, CCL26, CCL4, CCL8, CCN4, CCN5, CCNB2, CCNL2, CCNQ, CCNT1, CCNT2, CCR1, CCR2, CCR5, CCR6, CCR7, CCRL2, CCT4, CCT5, CCT7, CD14, CD163, CD180, CD2, CD200R1, CD209, CD244, CD247, CD27, CD28, CD300A, CD300C, CD300LF, CD33, CD34, CD37, CD38, CD3D, CD3E, CD4, CD48, CD5, CD52, CD53, CD6, CD69, CD7, CD72, CD74, CD79A, CD79B, CD80, CD84, CD86, CD8A, CD93, CD96, CDC123, CDC14A, CDH11, CDH5, CDH6, CDK12, CDK3, CDK8, CDKL1, CDYL2, CEACAM6, CELF2, CELF6, CENPF, CENPI, CENPL, CEP126, CEP15, CEP152, CEP290, CEP295, CEP350, CEP97, CERKL, CES3, CFAP157, CFAP418, CFL1, CGNL1, CHAC2, CHCHD1, CHCHD2, CHD1, CHD6, CHD9, CHDH, CHMP2A, CHMP4A, CHRD, CHRFAM7A, CHTF18, CIITA, CILP, CILP2, CIMAP1C, CIP2A, CISD3, CKAP5, CKMT1A, CKMT1B, CLCN4, CLDN11, CLEC10A, CLEC11A, CLEC12A, CLEC14A, CLEC18A, CLEC3B, CLEC4A, CLEC4E, CLIC5, CLIP3, CLOCK, CLPP, CLSPN, CLSTN2, CLTA, CMKLR1, CMKLR2, CMPK2, CMTM8, CNGA1, CNIH3, CNN1, CNOT7, CNRIP1, CNTNAP3, COBL, COCH, COL10A1, COL12A1, COL14A1, COL15A1, COL1A1, COL1A2, COL21A1, COL22A1, COL24A1, COL3A1, COL4A1, COL4A4, COL4A6, COL5A1, COL5A2, COL5A3, COL6A1, COL6A2, COL6A3, COL8A1, COLEC12, COLQ, COMMD4, COPB1, COPE, COPS6, COPS9, CORO1A, COX16, COX4I1, COX6A1, COX6B1, COX6C, COX7A2, COX7C, CPS1, CPXM1, CRACD, CREB3, CREBBP, CRISPLD2, CRTAM, CSF1, CSF1R, CSF2RA, CSF2RB, CSF3R, CSNK2B, CSPG5, CST6, CST7, CTAGE1, CTCFL, CTDSPL2, CTHRC1, CTLA4, CTSK, CTSS, CTSW, CTTN, CWC15, CX3CR1, CXCL10, CXCL11, CXCL17, CXCL9, CXCR2, CXCR3, CXCR5, CXCR6, CYBB, CYP19A1, CYP24A1, CYP2J2, CYP39A1, CYP3A5, CYP4X1, CYP7B1, CYSLTR1, CYTH4, CYTIP, CYTL1, DAAM2, DAB2, DACT1, DACT3, DAGLA, DBF4B, DCAF1, DCHS1, DCLK1, DCLK2, DCLK3, DCP1A, DCTN6, DCUN1D1, DDHD2, DDI2, DDR2, DDTL, DDX21, DDX49, DDX56, DDX6, DDX60, DEFB1, DENND2C, DEPDC4, DERL3, DGCR6, DGCR6L, DGKG, DHRS2, DHX33, DHX36, DICER1, DIPK2B, DIRAS1, DIRAS3, DISP1, DLGAP3, DLL4, DMC1, DNAAF11, DNAI4, DNAJC12, DNAJC13, DNAJC19, DNALI1, DNM3, DOC2B, DOCK10, DOCK2, DOCK3, DOCK8, DOK1, DOK2, DOK3, DPF1, DPF3, DPM2, DPP8, DPT, DPY19L3, DPY30, DPYSL4, DRC11, DRG1, DSG1, DTL, DTNA, DTYMK, DUOX2, DUOXA2, DVL3, DYNC2H1, E4F1, EBF1, ECE2, ECM2, ECSCR, EDF1, EDNRB, EEF1D, EFEMP2, EIF3A, EIF3C, EIF3F, EIF3G, EIF3H, EIF3K, EIF4E2, EIF5A, ELF1, ELK3, ELOB, ELOF1, ELOVL2, EMCN, EMG1, EMILIN1, EMSY, ENG, ENO3, ENOX1, ENPP1, ENPP2, ENTPD3, ENTPD5, ENTREP1, ENY2, EP300, EPC1, EPDR1, EPHA3, EPN3, EPSTI1, ERBIN, ERC1, ERCC4, ERN1, ERP27, ESAM, ESR2, ESRP1, ESYT3, ETV3, ETV7, EVC2, EVI2A, EVI2B, EVPLL, EXO1, EXOC5, EXOC6B, EXOSC3, EXOSC4, F13A1, FA2H, FABP4, FADD, FAM110B, FAM110C, FAM131B, FAM149A, FAM161A, FAM161B, FAM174C, FAM186B, FAM241B, FAM78A, FAM81A, FANCI, FANCM, FAP, FAR2, FASTK, FASTKD4, FAT4, FBL, FBLN5, FBN1, FBXL7, FBXO17, FCER1G, FCGR1A, FCGR2A, FCGR2B, FCGR2C, FCGR3A, FCN1, FDX2, FERMT3, FFAR2, FGD2, FGD5, FGF13, FGF2, FGF7, FGFBP3, FGL2, FGR, FIBIN, FILIP1, FIS1, FKBP7, FKBP8, FLI1, FLT1, FLT4, FMNL1, FMO1, FMO3, FMO5, FMOD, FN1, FNDC1, FNDC8, FNIP2, FOLH1, FOXA1, FOXE1, FOXF1, FOXN1, FOXP3, FOXQ1, FOXS1, FPR1, FPR3, FRRS1, FRZB, FSD1L, FSTL1, FSTL4, FUT3, FUT7, FXR1, FYN, FZD8, GAB3, GABARAP, GADD45GIP1, GALNT17, GALNT5, GAPDH, GAS2L3, GASK1B, GATAD2B, GBP1, GBP4, GBP5, GCC2, GCNT2, GCNT3, GCNT4, GDPD1, GEMIN7, GFM1, GFRA2, GGN, GGT5, GIMAP1, GIMAP4, GIMAP5, GIMAP6, GIMAP7, GIPC2, GIPC3, GJA4, GJB3, GJD3, GK3, GKAP1, GLDC, GLDN, GLI1, GLIS3, GLT1D1, GLT8D2, GLUD2, GMCL1, GMFG, GNA11, GNA14, GNAZ, GNGT2, GNRH1, GOLGA8A, GOLPH3, GON4L, GPATCH8, GPC3, GPC6, GPHRB, GPR135, GPR137C, GPR171, GPR183, GPR34, GPR37, GPR39, GPR4, GPR55, GPR65, GPR84, GPR85, GPRASP1, GPRC5B, GPRIN3, GPSM3, GPX2, GRAMD1B, GRAP2, GREM1, GRHL2, GRHL3, GRID1, GRM2, GSTM5, GTF2A1, GTF2H3, GTF2I, GTF3C3, GUCY1A1, GUCY1A2, GULP1, GXYLT2, GYG2, GYPC, GZMA, GZMB, GZMK, H2AC6, H2AC8, H2BC12, H2BC15, H2BC5, H3C10, HAAO, HACD2, HAP1, HAPLN1, HAUS8, HAVCR2, HBB, HCST, HEATR1, HEATR5A, HEATR5B, HECTD1, HECTD2, HECW1, HEPH, HERC6, HEYL, HIGD2A, HIKESHI, HIPK1, HIPK3, HK3, HLA-A, HLA-B, HLA-C, HLA-DMA, HLA-DMB, HLA-DOA, HLA-DPA1, HLA-DPB1, HLA-DQA1, HLA-DQB1, HLA-DRA, HLA-DRB1, HLA-DRB5, HLA-E, HLA-F, HMCN1, HMGA2, HMMR, HNF1A, HNMT, HOXA3, HOXB6, HOXC4, HOXD1, HRAS, HSD11B1, HSF1, HSF4, HSPA14, HSPBP1, HTRA3, HVCN1, ICAM3, ICE1, ICOS, IDE, IDO1, IER2, IFFO1, IFI27, IFI30, IFI35, IFI44, IFI44L, IFI6, IFIH1, IFIT1, IFIT2, IFIT3, IFIT5, IFRD2, IFT25, IGDCC4, IGF1, IGSF21, IGSF6, IKZF1, IL10, IL10RA, IL12RB1, IL16, IL21R, IL2RA, IL2RB, IL2RG, IL31RA, IL33, IL4I1, IL6ST, IL7, IL7R, ILDR1, ILKAP, IMPDH2, INTS11, INTS6L, IPCEF1, IPMK, IPO7, IQGAP1, IQGAP2, IRAG2, IRAK1BP1, IRF1, IRF4, IRF7, IRF8, ISG15, ISLR, ITGA1, ITGA11, ITGA5, ITGA9, ITGAL, ITGAX, ITGB2, ITGB3, ITGBL1, ITIH4, ITK, ITM2A, ITPRIPL1, JAKMIP2, JAM2, JAML, JCAD, JHY, JUNB, KATNAL2, KAZALD1, KBTBD11, KBTBD4, KBTBD7, KCNAB1, KCNAB3, KCND3, KCNE4, KCNG1, KCNH2, KCNIP2, KCNIP4, KCNJ8, KCTD20, KCTD9, KDM3B, KDM4C, KDM4D, KDR, KHDC1, KIAA1958, KIDINS220, KIF18B, KIF19, KIF27, KIF5C, KIRREL1, KIT, KL, KLHDC1, KLHDC10, KLHL11, KLHL31, KLK11, KLK7, KLK8, KLRB1, KLRK1, KNL1, KRABD2, KRIT1, KRT1, KRT23, KRT31, KRT6A, KRT6B, KRT6C, KRT74, KRT75, KRT9, KRTCAP2, KRTDAP, L3MBTL4, LAG3, LAIR1, LAMA3, LAMA4, LAMB3, LAMC2, LANCL3, LAPTM5, LAT, LAT2, LATS1, LBX2, LCA5, LCK, LCOR, LCP1, LCP2, LDB2, LEMD1, LEPROT, LGALS7B, LGALS9C, LGR6, LHX6, LILRA2, LILRA5, LILRA6, LILRB1, LILRB2, LILRB3, LILRB4, LILRB5, LIMS1, LIN9, LIPH, LMNB1, LMNTD2, LMOD1, LMTK2, LNPEP, LOXL3, LPP, LRCH2, LRFN1, LRP2BP, LRRC15, LRRC17, LRRC25, LRRC32, LRRC58, LRRK2, LRRN2, LRRN3, LSAMP, LSM7, LST1, LTA, LTB, LTC4S, LTK, LTO1, LUC7L2, LY86, LY9, LYVE1, LYZ, MAB21L4, MACF1, MAF1, MAGEE1, MAGOH, MAMDC2, MAN1A2, MAN2A1, MANSC1, MAOB, MAP1A, MAP2K2, MAP2K6, MAP3K13, MAP3K2, MAP4K1, MAP9, MAPK8, MASP1, MATCAP1, MATN3, MBNL3, MCAT, MDN1, MED1, MED12, MED12L, MED13, MED13L, MED27, MED7, MEI1, MEIOC, MERTK, METTL26, MFAP3, MFAP3L, MFN1, MFNG, MFRP, MGAT4A, MGAT5, MGAT5B, MICAL2, MICOS13, MIF, MINAR1, MINDY2, MIPOL1, MLST8, MMP1, MMP11, MMP16, MMP2, MMP3, MMP7, MNDA, MNS1, MOB2, MPDZ, MPEG1, MPP2, MPZ, MRC1, MRE11, MRPL1, MRPL11, MRPL12, MRPL13, MRPL14, MRPL2, MRPL20, MRPL22, MRPL23, MRPL24, MRPL27, MRPL28, MRPL36, MRPL38, MRPL4, MRPL41, MRPL46, MRPL47, MRPL51, MRPL52, MRPL54, MRPL55, MRPL58, MRPS11, MRPS12, MRPS17, MRPS18A, MRPS18C, MRPS2, MRPS25, MRPS34, MRPS7, MRTFB, MS4A4A, MS4A6A, MS4A7, MSMP, MSR1, MSRB3, MTBP, MTRR, MTX1, MUSTN1, MX1, MX2, MXD3, MXRA5, MXRA8, MYCN, MYCT1, MYH7B, MYL12A, MYL12B, MYL9, MYLK2, MYLK4, MYO15B, MYO1F, MYO7B, MYO9A, MYOM1, MYSM1, N4BP2, N4BP2L1, NAA10, NAA38, NAALAD2, NACA, NACA2, NAIP, NAXE, NBEA, NBEAL1, NBPF10, NBPF15, NBPF3, NCF1, NCF4, NCKAP1L, NCOA2, NCOR1, NDUFA1, NDUFA11, NDUFA13, NDUFA2, NDUFA3, NDUFA9, NDUFAF8, NDUFB10, NDUFB11, NDUFB5, NDUFB7, NDUFS6, NDUFS7, NDUFV2, NEDD8, NEFH, NEK2, NEK4, NENF, NEU3, NFAM1, NFATC4, NFIC, NHLRC2, NHP2, NID2, NIPAL1, NIPBL, NIPSNAP3B, NKG7, NLGN3, NLGN4X, NLRC3, NLRC4, NLRC5, NME1, NME2, NOP53, NOS2, NOSIP, NOVA2, NOX4, NPAT, NPTX2, NPTXR, NR2C2, NR2F1, NR3C2, NR6A1, NRIP2, NSD3, NSMCE1, NSUN2, NT5M, NTF4, NTM, NTNG2, NTRK1, NUBP2, NUDC, NUDT1, NUF2, NUP153, NUP160, NUP98, OAS1, OAS2, OASL, OIP5, OLFML1, OLFML2B, OLFML3, OLR1, OPA1, OR51E1, OSBPL11, OSBPL8, OSR1, OVOL1, OVOL2, OXER1, P2RX1, P2RY11, P2RY13, P2RY14, P2RY8, P3H3, P4HA3, PABPC1L, PABPC4L, PADI1, PADI3, PAFAH1B2, PAK2, PARL, PARP14, PARP15, PARVG, PAX6, PAXIP1, PAXX, PBRM1, PCDH12, PCDH17, PCDH18, PCDHB11, PCDHB15, PCDHB4, PCDHB5, PCDHGA1, PCDHGA10, PCDHGA12, PCDHGB7, PCOLCE, PCSK4, PDAP1, PDCD1LG2, PDE10A, PDE1A, PDGFRA, PDGFRB, PDPK1, PDZD8, PDZK1IP1, PECAM1, PEG10, PERM1, PES1, PFDN4, PFDN5, PFDN6, PFN1, PGAM2, PGLYRP4, PGP, PHB1, PHC3, PHF2, PHPT1, PI15, PIH1D1, PIK3C2A, PIK3CA, PIK3CG, PIK3R4, PIK3R5, PIK3R6, PILRA, PILRB, PIM2, PIWIL4, PKD1L1, PLA2G4D, PLA2G4F, PLA2G7, PLAC9, PLAG1, PLCB2, PLCL2, PLCXD2, PLEK, PLEKHJ1, PLEKHN1, PLEKHO1, PLGLB2, PLPPR4, PLVAP, PLXNA4, PLXNC1, PMFBP1, PMP22, PNMA6A, PODN, POLK, POLQ, POLR2F, POLR2H, POLR2I, POLR2J, POLR2J2, POLR2L, POLR3K, POM121, POP7, POPDC3, POSTN, POTEE, POU2AF1, POU5F1, PPAN, PPARG, PPARGC1B, PPFIA1, PPFIA4, PPIA, PPIL6, PPP1R12A, PPP1R14B, PPP1R16B, PPP1R7, PPP2CB, PPP2R2A, PPP2R5E, PPP4R2, PPP4R4, PPTC7, PQBP1, PRAM1, PRC1, PRDM11, PRDM16, PRDM8, PRELP, PREX1, PRF1, PRICKLE4, PRKAR2A, PRKCB, PRKD1, PRKG1, PRPF31, PRR11, PRR15L, PRRT2, PRRX1, PRSS22, PRUNE2, PSMA2, PSMA7, PSMB10, PSMB3, PSMB4, PSMB6, PSMB7, PSMB8, PSMB9, PSMC1, PSMC5, PSMD13, PSMD4, PSMG2, PSMG3, PTGER2, PTGFR, PTH1R, PTPN11, PTPN22, PTPN7, PTPRB, PTPRC, PTPRCAP, PTPRD, PTPRO, PTTG1, PUF60, PUM1, PUM2, PUSL1, PVRIG, PXDNL, PYGM, QRICH1, QTRT2, RAB1B, RAB33A, RAB39B, RAB3GAP2, RAB42, RAB4A, RAD21, RAD51, RAD54L2, RAET1L, RAI2, RALGAPA2, RALGAPB, RAMP2, RANBP6, RAPGEF2, RAPGEF4, RAPGEF6, RARRES1, RARRES2, RASA2, RASAL3, RASGRF1, RASGRF2, RASGRP2, RASGRP3, RASGRP4, RASL10B, RASSF10, RASSF2, RASSF3, RASSF4, RASSF6, RASSF9, RBAK, RBBP5, RBIS, RBL1, RBM27, RBMS3, RC3H2, RCN3, RCSD1, RDH12, RDH16, RECK, REL, RER1, RERG, REST, REV3L, RFLNA, RFX3, RFXANK, RGPD3, RGPD4, RGS1, RGS11, RGS18, RGS5, RHBDL3, RHEX, RHOH, RHOJ, RIC1, RIF1, RIGI, RIMOC1, RIPK3, RIPOR2, RMI1, RNASE6, RNASE7, RNASEH2A, RNASEK, RND2, RNF111, RNF128, RNF157, RNF168, RNF169, RNF180, ROCK2, ROMO1, RP1L1, RPL10A, RPL11, RPL13, RPL13A, RPL15, RPL18, RPL19, RPL22, RPL23, RPL23A, RPL26L1, RPL27, RPL27A, RPL28, RPL29, RPL30, RPL32, RPL34, RPL35, RPL36, RPL36AL, RPL37A, RPL38, RPL39, RPL4, RPL41, RPL5, RPL6, RPL8, RPLP0, RPLP1, RPLP2, RPP38, RPRD2, RPS11, RPS14, RPS15, RPS15A, RPS16, RPS19, RPS19BP1, RPS2, RPS20, RPS21, RPS23, RPS24, RPS27A, RPS29, RPS5, RPS8, RPS9, RPSA, RPSA2, RRAGC, RREB1, RRP9, RSAD2, RSBN1, RSPRY1, RTL5, RTN4RL1, RTRAF, RUMY1, RUNDC3B, RUVBL2, RYR3, S100A1, S100A7, S100A7A, S100A8, S100A9, S1PR1, S1PR4, SALL2, SAMD12, SAMD14, SAMD9L, SAMSN1, SARNP, SASH3, SAXO2, SBF2, SBNO1, SBSN, SCARF1, SCARF2, SCIN, SCN3B, SCN9A, SCNM1, SCNN1G, SCUBE2, SCYL2, SDHAF1, SEC24A, SEC31B, SECISBP2L, SELE, SELL, SELPLG, SEMA4G, SEMA5B, SENP2, SERHL2, SERINC5, SERPINB3, SERPINB7, SERPINE1, SERTAD4, SETD2, SETD5, SF3B1, SF3B6, SFMBT2, SFN, SFRP2, SGCD, SGCE, SGIP1, SH2D1A, SH3BGRL2, SHANK2, SHARPIN, SHC3, SHISA2, SHOC1, SHOX2, SHPRH, SIDT1, SIGLEC1, SIGLEC10, SIGLEC7, SIGLEC9, SIRPB2, SIRPG, SIRT3, SIRT4, SIRT6, SIT1, SKAP1, SKIC3, SLA, SLA2, SLAIN1, SLAMF1, SLAMF6, SLAMF8, SLAMF9, SLC10A6, SLC13A3, SLC16A4, SLC16A6, SLC17A7, SLC22A4, SLC25A27, SLC25A34, SLC26A1, SLC27A2, SLC2A10, SLC2A13, SLC2A14, SLC30A4, SLC30A6, SLC38A4, SLC38A7, SLC39A2, SLC45A1, SLC4A8, SLC5A1, SLC5A10, SLC6A14, SLC6A17, SLC7A2, SLC7A7, SLC8A1, SLC9A3, SLCO2B1, SLFN12L, SLIT2, SLIT3, SMARCC1, SMC2, SMC4, SMCR8, SNED1, SNF8, SNRNP25, SNRNP70, SNRPA, SNRPC, SNRPD2, SNRPE, SNRPF, SNU13, SNW1, SNX20, SON, SORBS1, SOS1, SOX17, SOX8, SP1, SP100, SP110, SP3, SPARC, SPATA13, SPATA17, SPDYE1, SPEN, SPI1, SPIN1, SPIN2B, SPIN3, SPN, SPOCK2, SPON1, SPRR2E, SPSB3, SPTBN4, SPTLC3, SPTY2D1, SRA1, SRGN, SRPK3, SRPRA, SSC5D, SSNA1, SSTR2, ST6GALNAC3, STAB1, STAC3, STAG3, STARD8, STAT1, STAT2, STIL, STOML2, STOX2, STRN, STT3A, STT3B, STUB1, SULF1, SULT1A2, SURF2, SUSD5, SUV39H2, SYCP2, SYDE2, SYN1, SYNE1, SYNGR3, SYT11, SYT8, TACO1, TACR2, TAF1, TAF1D, TAF1L, TAF2, TAGAP, TAGLN, TAOK1, TAP1, TAS1R3, TAS2R20, TASL, TBC1D10C, TBCA, TBCCD1, TBX18, TBX21, TBXAS1, TCAF1, TCEAL6, TCEAL7, TCF4, TDO2, TEDC2, TEK, TENT5C, TESK1, TEX9, TFDP1, TFEC, TG, TGFB3, TGFBRAP1, TGM3, THAP3, THAP7, THBS2, THBS4, THEM5, THNSL2, THY1, TIE1, TIGIT, TIMM13, TIMM17B, TIMM22, TIMM50, TIMM8B, TIMP2, TIPE2, TLCD4, TLL1, TLL2, TLR3, TLR4, TLR6, TLR7, TLR8, TLR9, TM4SF19, TMEM119, TMEM126A, TMEM132B, TMEM147, TMEM150C, TMEM156, TMEM163, TMEM176A, TMEM176B, TMEM200A, TMEM200B, TMEM203, TMEM220, TMEM26, TMEM266, TMEM47, TMF1, TMIE, TMPO, TMPRSS11A, TMPRSS13, TMPRSS6, TMUB1, TNFAIP6, TNFRSF11B, TNFRSF14, TNFRSF1B, TNFRSF9, TNFSF12, TNFSF13B, TNIK, TNKS, TNKS2, TNNI1, TNNI2, TNNT2, TNPO3, TNS4, TOGARAM2, TOMM5, TOMM6, TOP2A, TOPBP1, TOR1AIP2, TP53AIP1, TPI1, TPR, TRAF3IP3, TRAPPC1, TRAPPC2L, TRAPPC5, TREX2, TRIL, TRIM21, TRIM22, TRIM33, TRIM34, TRIM5, TRIM52, TRIM56, TRIM6, TRIM9, TRIP11, TRIR, TRMT112, TROAP, TRPC1, TRPC4, TRPV2, TRRAP, TSEN54, TSNAXIP1, TSPAN12, TSPAN2, TSPOAP1, TSSC4, TSTD2, TTBK2, TTC1, TTLL3, TTLL7, TTN, TUBA4A, TUBAL3, TUBB1, TUBB2B, TUBB8, TUBGCP3, TXLNB, TYROBP, UBA52, UBA7, UBE2J2, UBE2L6, UBE2M, UBE2T, UBE4A, UBL5, UBXN1, UBXN4, UBXN7, UEVLD, UHMK1, ULBP1, UNC5CL, UPK3BL1, UQCC3, UQCR11, UQCRB, UQCRQ, URB2, USF3, USH1G, USP1, USP12, USP14, USP18, USP6, USP8, UTP14C, UTP20, UXT, VASH1, VASH2, VAV1, VCAN, VCPIP1, VEGFC, VHL, VPS28, VPS37D, VSIG1, VSIG4, VWCE, WAC, WAPL, WARS1, WAS, WASF3, WASHC5, WDFY3, WDFY4, WDHD1, WDR74, WDR82, WFDC2, WFDC5, WIPF1, WNK1, WNT2, WNT2B, WNT3, WSCD1, XAF1, XCL1, XCL2, XK, XPO7, YAP1, YES1, YIF1A, YJU2, YLPM1, YME1L1, YPEL4, YTHDF3, ZAP70, ZBP1, ZBTB11, ZBTB20, ZBTB32, ZBTB37, ZC3H13, ZC4H2, ZCCHC24, ZCWPW2, ZDHHC20, ZEB1, ZEB2, ZFHX4, ZFP14, ZFP28, ZFP37, ZFPM2, ZFR, ZFTRAF1, ZGLP1, ZKSCAN1, ZMAT1, ZNF100, ZNF12, ZNF124, ZNF132, ZNF135, ZNF148, ZNF154, ZNF175, ZNF177, ZNF19, ZNF217, ZNF223, ZNF236, ZNF239, ZNF253, ZNF280C, ZNF281, ZNF284, ZNF287, ZNF30, ZNF300, ZNF345, ZNF347, ZNF367, ZNF382, ZNF396, ZNF407, ZNF41, ZNF415, ZNF420, ZNF423, ZNF429, ZNF43, ZNF430, ZNF433, ZNF439, ZNF441, ZNF442, ZNF443, ZNF461, ZNF468, ZNF469, ZNF470, ZNF487, ZNF491, ZNF519, ZNF521, ZNF527, ZNF547, ZNF551, ZNF566, ZNF568, ZNF569, ZNF570, ZNF571, ZNF581, ZNF583, ZNF585B, ZNF593, ZNF597, ZNF611, ZNF615, ZNF619, ZNF620, ZNF626, ZNF639, ZNF658, ZNF671, ZNF678, ZNF681, ZNF687, ZNF689, ZNF69, ZNF692, ZNF699, ZNF701, ZNF704, ZNF710, ZNF713, ZNF737, ZNF750, ZNF763, ZNF765, ZNF774, ZNF776, ZNF790, ZNF791, ZNF792, ZNF800, ZNF81, ZNF827, ZNF837, ZNF844, ZNF845, ZNF860, ZNF875, ZNF879, ZNF880, ZNF93, ZNHIT1, ZNRD2, ZSCAN12, ZSWIM5, ZXDA
